Source: Rummagene, which extracts columns of genes from supplementary tables. Genes are given as human symbols even where the study used another organism, and not in the table's order.

Genes (18): KLHL2, BMP2, PECAM1, IKBKG, TNF, CDC42, UBC, FOXO1, PPP2R5C, SRC, BDNF, CXCR4, CD44, CDK1, ESR1, PTEN, MUC1, UBB
Column: 13048_2020_Article_632.nxml--Gene
Caption: the two lists of hub genes with cBioPortal, negative correlations were found in TNF, ESR**1**  Methylation analysis of hub genes in TCGA ovarian cancer. Negative correlations were found between TNF, ESR1, MUC1, CD44, PPP2R5C, PTEN, UBB and FOXO1 mRNA levels and methylation levelsTNFPearson: − 0.38(p = 7.38e-18)UBCPearson: 0.04(p = 0.353)SRCESR1Pearson: −0.24(p = 1.04e-7)CDK1PECAM1CXCR4Pearson: −0.05(p = 0.257)MUC1Pearson: − 0.34(p = 9.48e-15)IKBKGBDNFPearson: 0.03(p = 0.516)CDC42Pearson: − 0.08(p = 0.0702)CD44Pearson: − 0.22(p = 8.34e-7)PPP2R5CPearson: − 0.13(p = 4.291e-3)PTENPearson: − 0.23(p = 3.32e-7)UBBPearson: − 0.81(p = 1.76e-116)BMP2Pearson: −0.11(p = 0.0150)FOXO1Pearson: − 0.17(p = 1.385e-4)KLHL2

Paper: PMC7082962
